Paper: PMC6461953
Gene lists read by software from the paper's tables and supplementary files (Rummagene). Names were converted to human gene symbols, whatever the organism studied; row order is not kept.

Column: 41416_2018_301_MOESM1_ESM.docx-3-mRNA
Caption: as well as valves to control and compartmentalise media waste disposal (Fig. 1a, Figure **S1A, B**)  Supplementary File
Genes (8): GAPDH JAK1 JAK2 JAK3 STAT1 STAT2 STAT3 UBB
